Paper: PMC13490428
Source: Rummagene, which extracts columns of genes from supplementary tables. Genes are given as human symbols even where the study used another organism, and not in the table's order.

Column: 41467_2026_68998_MOESM7_ESM.xlsx-correlated_gene_lists-Unnamed_0
Genes (1017): AAMDC, ABCB8, ABCD4, ABHD12, ABHD17A, ACOT7, ACOX3, ACP2, ACSF3, ACTR1A, ACTR1B, ADAP1, ADCK5, ADPRS, ADRM1, AGAP3, AGPAT2, AIMP2, AKR1A1, AKR7A2, AKT1S1, ALDH16A1, ALDH2, ALG12, ALKBH4, ALKBH7, ANAPC11, ANAPC2, ANG, ANTKMT, ANXA11, AP1S1, AP2A1, AP2M1, AP2S1, AP4M1, AP5S1, AP5Z1, APRT, ARF5, ARFGAP1, ARFIP2, ARFRP1, ARHGDIA, ARHGEF16, ARHGEF18, ARL2, ARMC5, ARMC7, ARPC1A, ARPC1B, ARPC3, ARRDC1, ARSA, ASPSCR1, ATAD3A, ATG101, ATG4D, ATG9A, ATP5F1D, ATP5F1E, ATP5IF1, ATP5ME, ATP5MJ, ATP5PD, ATP6V0E1, ATRAID, AUP1, AURKAIP1, B3GALT4, B3GNT8, BABAM1, BAD, BAX, BBLN, BCAP31, BCAR1, BCKDK, BCL7B, BCL7C, BLOC1S1, BLOC1S4, BLVRB, BOLA1, BORCS6, BRAT1, BRF1, BRI3, BRMS1, BTBD2, BTBD6, BUD31, C15orf61, C19orf25, C19orf53, C19orf73, C1QTNF12, C1orf122, C1orf35, C1orf50, C1orf53, C6orf47, C8orf82, CALM3, CAMSAP3, CAMTA1, CAPN15, CAPNS1, CARD10, CASKIN2, CASZ1, CBLC, CC2D1A, CCDC107, CCDC12, CCDC124, CCDC22, CCDC85B, CCHCR1, CCL15, CCNQ, CCS, CD99, CDC34, CDC42EP4, CDK11B, CDK2AP2, CDK5, CENPB, CENPS, CENPV, CFAP184, CFL1, CHCHD1, CHCHD2, CHCHD5, CHMP1A, CHMP2A, CHMP6, CHPF, CIAO2B, CIAO3, CIB1, CISD3, CLDN3, CLPP, CLPTM1, CLTA, CLTB, CMC2, CNFN, COA4, COA6, COA8, COASY, COMMD1, COMMD4, COMMD5, COMT, COMTD1, COPE, COPS6, COPS9, COQ4, COQ6, COQ8B, CORO1B, CORO7, COX14, COX4I1, COX5B, COX6B1, COX7C, COX8A, COXFA4, CPTP, CSNK1D, CSNK1G2, CSNK2B, CST3, CTBP1, CTDNEP1, CTSD, CUTA, CYB561, CYB561D2, CYB5R3, DAD1, DALRD3, DAP, DAPK3, DCTN3, DCXR, DDRGK1, DDT, DDX49, DDX54, DECR2, DEDD2, DEGS2, DENND1A, DEXI, DGCR6L, DGKQ, DGUOK, DHPS, DHRS3, DHRS4, DHRS4L2, DNAJB12, DNAJB2, DNAJC17, DNASE1L1, DNPEP, DNPH1, DOLPP1, DOT1L, DPM2, DPM3, DPY30, DUS1L, DUSP23, DVL1, DYNC2I2, DYNLRB1, DYNLT1, E4F1, EBP, ECHS1, ECI1, EDF1, EFHD2, EFNA2, EIF1, EIF3G, EIF3K, ELMO3, ELOB, EMC10, EMC3, EMC4, EMC6, EMC9, ENDOG, ENTREP3, EPN1, EPS8L2, ERCC5, ERP29, ESPN, ESRRA, ETFB, ETV2, EXD3, EXOSC4, F12, FAAP100, FAAP20, FADD, FAM110A, FAM174C, FAM234A, FAM32A, FAM3A, FAM50A, FASTK, FAU, FBRSL1, FBXL12, FBXL15, FBXL6, FBXW4, FBXW5, FCSK, FDXR, FGFR4, FIBP, FIS1, FKBP1B, FKBP2, FKBP8, FKBPL, FLOT1, FLYWCH2, FNDC10, FUT6, FXR2, FZR1, G6PC3, GABARAPL2, GADD45G, GADD45GIP1, GALK1, GAS2L1, GET3, GFER, GHDC, GJB1, GLMP, GLRX2, GMDS, GMPPA, GMPR2, GNA11, GNB2, GNPTG, GPAA1, GPATCH3, GPKOW, GPR108, GPR137, GPR35, GPS1, GPT, GPX1, GRHPR, GRTP1, GSDMD, GSK3A, GSTK1, GSTO1, GSTP1, GSTZ1, GTF2F1, GTF3C5, GTPBP6, GUK1, H2AX, HACL2, HAGH, HCFC1R1, HDDC3, HDGFL2, HDHD3, HES6, HEXIM2, HGS, HID1, HINT2, HIP1R, HIRA, HLA-A, HMG20B, HMOX2, HOOK2, HOXB7, HPCAL1, HPS1, HRAS, HS1BP3, HSD17B8, HSF1, HSPBP1, HYI, IAH1, ID1, IDH3B, IDH3G, IFI27L1, IFI27L2, IFT172, IFT27, IFT43, IL17RC, IMP3, INAFM1, INF2, INTS1, INTS11, IRAK1, IRF2BP1, ISOC2, ITGB4, ITPK1, ITPKC, JAGN1, JMJD4, JOSD2, JPT1, JTB, JUND, KATNB1, KDELR1, KEAP1, KIAA2013, KLC4, KLHDC3, KLHL25, KMT5C, KRT10, KRTCAP3, LAGE3, LAMTOR1, LAMTOR2, LAMTOR5, LBX2, LENG1, LENG9, LGALS3BP, LHPP, LIN7B, LMAN2, LMF2, LONP1, LRFN3, LRP5, LRRC26, LRRC45, LRRC47, LRSAM1, LSM3, LSM4, LSM7, LTBR, LYPLA2, MAEA, MAF1, MALSU1, MAP2K2, MAP3K11, MAPK3, MBD3, MBLAC1, MBOAT7, MCRIP2, MDH2, MDK, MEA1, MED11, MED15, MED16, MED19, MED25, METRNL, METTL23, METTL26, MGMT, MGRN1, MGST2, MGST3, MIB2, MICALL2, MICOS13, MIEN1, MISP, MKRN2OS, MLF2, MLST8, MLYCD, MMAB, MMP15, MMP24OS, MOB2, MON1A, MOSPD3, MOV10, MPC2, MPDU1, MPG, MPST, MRGBP, MRPL11, MRPL12, MRPL14, MRPL16, MRPL2, MRPL20, MRPL23, MRPL28, MRPL34, MRPL4, MRPL41, MRPL43, MRPL48, MRPL52, MRPL54, MRPL55, MRPL57, MRPL58, MRPS11, MRPS12, MRPS15, MRPS2, MRPS26, MRPS34, MSRB2, MTIF3, MTLN, MUS81, MVB12A, MVD, MVP, MYG1, MYH14, MYL6, MYPOP, MZT2A, MZT2B, NAA10, NAA60, NABP2, NAGLU, NAGPA, NAPA, NAPRT, NAXE, NBL1, NCAPH2, NCK2, NCLN, NDUFA2, NDUFA3, NDUFA6, NDUFA7, NDUFAB1, NDUFAF3, NDUFAF8, NDUFB1, NDUFB10, NDUFB11, NDUFB2, NDUFB6, NDUFB7, NDUFB8, NDUFC1, NDUFS3, NDUFS6, NDUFS7, NDUFS8, NEDD8, NELFA, NELFB, NELFE, NFKBIB, NFKBIL1, NFU1, NICOL1, NIT1, NKAP, NME3, NMRAL1, NOC4L, NOP10, NOSIP, NOXA1, NPDC1, NPRL2, NPW, NR1H2, NR2F6, NRL, NRTN, NSFL1C, NSMCE1, NT5C, NTMT1, NUBP2, NUCB1, NUDC, NUDT14, NUDT16L1, NUDT18, NUDT22, NUDT8, OAZ1, OCEL1, OCIAD2, OGFR, OS9, OST4, OTUB1, OXLD1, P3H4, P4HB, PACS2, PAF1, PAFAH1B3, PAGR1, PAXX, PBDC1, PCBP1, PCBP4, PCNX3, PCYT2, PDAP1, PDCD5, PDCD6, PDLIM1, PDRG1, PDXK, PEMT, PEX11G, PEX14, PEX16, PEX39, PFKL, PFN1, PGAP6, PGLS, PGP, PHB2, PHGR1, PHKG2, PHPT1, PHRF1, PIAS4, PIGQ, PIH1D1, PIN1, PIN4, PITPNM1, PKP3, PLEC, PLEKHJ1, PLIN3, PLOD3, PLPP2, PLXNB2, PMF1, PMVK, PNPLA2, PNPLA6, POLE4, POLR1D, POLR2E, POLR2F, POLR2H, POLR2I, POLR2J, POLR2L, POLRMT, POP4, POP5, POP7, PPDPF, PPP1CA, PPP1R12C, PPP1R13L, PPP1R14B, PPP1R14D, PPP1R16A, PPP1R35, PPP1R37, PPP1R7, PPP4C, PPP6R2, PQBP1, PRADC1, PRCC, PRDX1, PRDX2, PRELID1, PRKAR1B, PRKCSH, PRKCZ, PRPF31, PRR13, PRR14, PRR22, PRR5, PRR7, PRRG2, PRSS3, PRXL2B, PSENEN, PSMA2, PSMA5, PSMA7, PSMB1, PSMB3, PSMB4, PSMB6, PSMB7, PSMC5, PSMD4, PSMD8, PSME1, PSMF1, PSMG3, PSMG4, PTGES2, PTOV1, PTRH1, PTRHD1, PUF60, PUSL1, PYCARD, PYM1, QDPR, R3HCC1, RAB11B, RAB20, RAB40C, RAB5C, RAB8A, RABAC1, RABEP2, RABGGTA, RABL6, RAD9A, RALY, RASSF7, RBBP8NL, RBCK1, RBM42, RER1, REX1BD, RFNG, RFX1, RFXANK, RHBDD2, RHBDD3, RHOC, RHOT2, RILP, RITA1, RNF123, RNF126, RNF167, RNF181, RNF187, RNPEPL1, ROGDI, ROMO1, RPL13, RPL18, RPL28, RPL36, RPL36AL, RPL8, RPLP1, RPLP2, RPP25L, RPS15, RPS19BP1, RPS27L, RPS28, RPS6KA1, RPS6KB2, RPUSD1, RPUSD3, RRAS, RSPH1, RTCB, RTKN, RTL8A, RTN4R, SAC3D1, SAMM50, SART1, SCAF1, SCAMP3, SCAND1, SCNM1, SCO2, SCRN2, SCYL1, SDF4, SDHA, SDHAF1, SDHAF2, SDHB, SEC13, SELENOH, SELENOO, SERF2, SERPINB6, SESN2, SF3A2, SF3B5, SF3B6, SGTA, SH2D3A, SH3BP5L, SH3GL1, SHARPIN, SIGIRR, SIGMAR1, SIRT2, SIRT7, SIVA1, SKP1, SLC12A7, SLC25A1, SLC25A10, SLC25A22, SLC25A3, SLC25A4, SLC25A6, SLC2A4RG, SLC2A8, SLC33A2, SLC38A10, SLC4A2, SLC66A1, SLC67A1, SLC75A1, SLIRP, SLX9, SMCO4, SMDT1, SMIM20, SMIM22, SMIM26, SMPD2, SMUG1, SNF8, SNRPB, SNRPC, SNX17, SNX21, SOD1, SPATA24, SPATA2L, SPATA33, SPCS1, SPHK2, SPPL2B, SPSB2, SPSB3, SRC, SREBF1, SSNA1, SSU72, STAP2, STARD5, STK11, STOML1, STOML2, STUB1, STX10, STX4, STX5, STXBP2, SUGP1, SURF1, SURF2, SURF4, SWI5, SYCE1L, TACO1, TAF10, TALDO1, TAOK2, TBC1D10B, TBC1D22A, TBCB, TBL3, TCF25, TECR, TEDC1, TESK1, TEX264, TFF3, TFPT, THAP3, THAP7, THAP8, THEM6, THOC6, THOP1, TICAM1, TIGD5, TIMM13, TIMM17B, TIMM29, TIMM8B, TM7SF2, TMA7, TMEM102, TMEM106C, TMEM115, TMEM125, TMEM134, TMEM160, TMEM161A, TMEM176A, TMEM176B, TMEM177, TMEM179B, TMEM187, TMEM203, TMEM205, TMEM208, TMEM219, TMEM222, TMEM250, TMEM256, TMEM258, TMEM259, TMEM51, TMEM53, TMSB10, TMUB1, TNFRSF14, TNIP2, TNK1, TOLLIP, TOM1, TONSL, TOR2A, TP53I13, TP53I3, TPGS1, TPI1, TPRA1, TPRN, TRABD, TRAF4, TRAF7, TRAPPC1, TRAPPC12, TRAPPC2L, TRAPPC3, TRAPPC4, TRIM11, TRIM47, TRIR, TRPT1, TSC22D4, TSEN54, TSLIG1, TSLIG3C, TSPO, TSR3, TSSC4, TUBB2A, TUT1, TWF2, TXN2, TXNRD2, UBALD1, UBALD2, UBB, UBE2J2, UBE2M, UBL4A, UBL5, UBL7, UBXN1, UBXN6, UCK1, UCKL1, UFC1, UFD1, UNC93B1, UQCC3, UQCC4, UQCC5, UQCR11, UQCRQ, URGCP, URM1, UROD, UROS, USE1, USH1C, VAMP8, VILL, VPS16, VPS25, VPS28, VPS33B, VPS37C, VPS4A, VPS51, VRK3, WBP2, WDR13, WDR18, WDR24, WDR83, WDR83OS, WRAP73, XTBD1, YDJC, YIF1A, YIPF3, YJU2, ZBTB45, ZC3H3, ZDHHC12, ZDHHC24, ZER1, ZFAND2B, ZFPL1, ZFPM1, ZFTRAF1, ZGPAT, ZMAT5, ZNF205, ZNF213, ZNF296, ZNF358, ZNF408, ZNF414, ZNF428, ZNF511, ZNF524, ZNF579, ZNF581, ZNF593, ZNF598, ZNF628, ZNF653, ZNF668, ZNF672, ZNF688, ZNF706, ZNF768, ZNF784, ZNF787, ZNF837, ZNF865, ZNHIT1, ZNHIT2, ZNRD2
